Paper: PMC8385427
Gene lists read by software from the paper's tables and supplementary files (Rummagene). Names were converted to human gene symbols, whatever the organism studied; row order is not kept.

Column: adr-5-adr210014-s001.xlsx-גיליון1-Unnamed_2
Caption: women, grey - men; a list of the probes by name is presented in **Supplementary Table 1**  Supplementary Material  Click here for additional data file
Genes (1156): PCDH7, AEN, LASP1, DET1, ATP4A, SFTPD, ARK2C, RBBP6, SAYSD1, TCEAL2, SERPINA10, MAST4, RPL10L, PITRM1, NUP85, RPL11, SCML1, DRC2, RPL30, PNRC1, FGGY, TAF1C, PIK3R1, DUSP15, PLXNA4, PDPK1, STAP1, UQCRH, EEF1A2, PIEZO1, ABLIM1, NLRP4, SRP19, UBE2J2, LAMA3, SNPH, NLRP14, BDP1, PARP9, EPHA8, UTP20, SCRIB, TRIM42, ZNF207, CLIP2, TRIM41, C9orf85, GSE1, MFAP1, PLCL2, NAA50, ADAMTS20, IGSF3, LHB, CSGALNACT2, HOXB8, CCNY, RPS3, GATA2, COX4I2, SIN3A, POU4F2, IL17RA, UBTD1, FOXD1, TGIF2LY, MARK2, RPL26L1, CDKN3, PDP2, GLP1R, NKX1-1, TMEM186, RBM8A, MAPK14, GNAI1, PSTPIP2, PRKAR1A, GTF2H3, POU3F1, SAP30, TM2D2, TAX1BP3, COX6A2, EML1, RPL37A, SPOP, LUM, ARL5A, MTDH, HTR1F, FOXG1, STK3, MOB1B, CABP1, CDSN, NDC1, CLU, ARHGDIG, WDR35, SV2B, CHGA, PDGFD, SH3GLB1, RFC5, DNAH14, DLGAP5, TF, ZNF511, PIGZ, HMG20B, ROCK1, POLR2H, TMOD2, RNF125, PJA2, SNRNP70, CHMP4B, SNX2, ARHGAP22, IKBIP, MT-ND1, MIIP, ZNF512B, WASHC3, PTGDR, EXOSC3, CILP, PYCARD, PDGFB, MECOM, MRPL3, PFN2, GPRASP1, ADGRA2, PHB1, ULK2, ADAMTS8, LOXL2, ZNF85, LPAR3, GINS2, FBN2, DUS3L, NR2F6, BNIPL, RDH8, RASA3, ERGIC1, SLC46A1, JAG2, TUBB3, TTC1, POGLUT3, KIF22, ATP6V1C1, PMAIP1, PPP2CB, PPP1R11, ATP6V1B2, RGS14, PCDH12, RPS10, ADH7, TEX261, RASL11B, TM4SF1, VPS33B, FOXP2, VPS13D, STX7, SYT4, PAOX, HGFAC, CCDC43, APOL1, RPS14, ALG13, CTAGE6, NLRP12, BAHD1, ZMAT1, PIEZO2, APOC4, RPS27, LYPD6, DPF2, FBXO28, RINL, DNAJB6, KRT37, ICAM4, PADI3, COPS7B, ERCC4, EIF1B, TCEAL9, PARS2, HLA-B, TEC, SIT1, RNF17, COX7B, EIF4EBP3, H3C4, SFN, TWIST2, ABAT, SP110, LRRC41, NEFL, FKBP1A, RPL8, NKAIN4, TXK, FAT2, REC8, DLGAP4, TMEM95, NTS, ITIH2, TSR1, LRTM1, POGLUT1, COPB2, KISS1R, CBLN4, HLA-DPA1, ACADS, ADCY7, EVC2, SMARCA2, MIA, SH3PXD2A, ATP6V1E1, ENC1, H2BC11, USP36, NOS1, MRPS5, KLHL27, PTPDC1, UIMC1, GAB2, SYMPK, ATP23, NPR3, KIF20A, KCNMB4, S1PR3, REXO1, TAS2R45, EOMES, AMY2B, CD1A, DYNC1I1, RSF1, CCDC13, EEF1D, KCNN4, GRPEL2, AGXT, MAL, GABRR2, CLSTN3, RPL35A, RPL14, HNF1B, NDE1, GZMB, TAOK3, SCGN, ATP6AP2, SLC61A1, UNC45A, ATP6V1B1, DPP4, THEM6, SSNA1, PLCD3, PPP1R7, ATP6V1D, DNM1L, CD38, GABRG1, MRTO4, CWC15, GP1BB, MXRA5, PARPBP, NR0B1, TRH, OFD1, ZNF692, FGFR3, ARRDC2, MIOS, UBTF, PSMA6, POMC, OLFM1, BIRC5, MDH1, CALML3, ZNF594, NDUFB10, CCL27, HMOX1, CLIC2, LMF1, SIRPG, CADM2, PCTP, DGKA, AKAP8L, HSD17B12, LAMTOR2, RELN, HHLA1, PRPF4, CDC45, TMEM259, TOR1B, SNF8, RARS1, KLRC3, CDK16, HCN2, PLD2, UBA2, CMAS, GMPS, ZNF263, FLYWCH2, CALHM2, TSHZ3, BCR, SKP1, NAP1L4, AFG3L2, CIRBP, TMEM39A, XDH, TMEM47, PTDSS1, GNAO1, FAM219A, PSMB6, SHC3, PLA2G1B, NEDD9, MTPAP, CDC14B, FNBP4, COX11, CLDN15, MT1A, RBPJ, POPDC3, GSTA5, MAP10, LCK, GRIK2, TDG, HELLS, ZFYVE9, SPRTN, MC3R, SQOR, PNN, PRRG3, SPP2, CCND1, BAIAP2, KRTAP9-3, RBM41, AGTRAP, ATXN1L, TEP1, RPL38, KCNQ4, KMT2E, ZFAND5, COX6B1, ACTR2, SSC4D, TMEM18, ITGB3BP, NOP16, FBN1, RPL17, PARP15, KDM3A, INTS6, H1-0, TMEM169, RCN3, ZNF672, ADAMTSL4, MT-ND4, C2CD2L, FAM222B, ACVR1B, PCBP4, MSMO1, VANGL1, ISY1, CRB3, ZSCAN22, NT5C2, PRKAR1B, TESMIN, PPM1F, AMY2A, UNC13A, MT-ND3, CCT2, MED24, VDAC2, LAMTOR3, RSL24D1, YKT6, MAML1, HJV, MT-ND5, NCAN, TRIM54, ACE, RINT1, RPL23A, KIF26A, PLXNC1, GSTT2, MGP, MRC1, MRPL57, NUDT1, EFCAB14, NOP2, MVD, BRINP2, ANKRD13B, PIGP, BCL9L, STK17B, RHBDD3, OPTC, HOPX, CCT8L2, ZNF485, PARVB, ITLN1, PARP8, ISLR, DPP3, DCAF13, N4BP1, OTOP3, CARMIL1, CYP4F12, FMO3, DPM3, BLTP3A, EVI2B, RND3, SSTR1, ASB15, HSDL2, BUD13, KCNAB1, ACTA1, RPS29, NDUFA8, PRR16, DYNLRB1, GPD1, ST3GAL4, C1QB, SCAF1, GAA, CGREF1, CDH1, GCH1, FAM161A, FAM110D, PROX1, DHRS3, SGCA, GNB4, TNIP2, USP11, MED6, SNAP29, RAB27A, JPH2, PYROXD2, SKAP1, POFUT2, VBP1, PPFIA2, SH3GL1, SLC2A8, FAM20A, CALM1, OTOA, M6PR, SGMS1, UBR7, MYORG, ADGRG1, HLA-DQA2, CACNG2, WAC, AP2A1, POLRMT, H4C4, PSIP1, WDR54, RPS6KC1, MAGEC3, CPB1, HID1, ADAR, FOXR2, SLC6A9, DPM2, BTG4, TOR2A, TADA3, DMAP1, ADAM2, ATL2, ALDOA, BCAN, TFCP2L1, FCRL1, RPH3A, CAD, GRM2, NDRG4, TTC27, HPCAL4, SERPINE1, WWC1, MTRES1, SLC12A9, NECTIN2, UBQLN1, FYN, SHISA4, CIAO1, GDF1, RPL18, GPSM2, PTPRM, SRGAP1, LSM7, TMA7, CDH23, ATP2C2, SCLY, CRISPLD2, BSDC1, SGK3, WDR11, MPZL3, CRH, CDK10, LRP1, DHRS13, TRIM15, ATF3, DDX17, FBXO24, NECAB2, IYD, SULT2A1, ZFP36L2, CSMD1, SACK1A, BRAP, MZT2B, RPS17, YBX3, GPR173, PTPA, B3GAT1, DPH5, TRIM68, NAT9, MEIS3, RPL3L, USP2, NDUFB6, TNF, GSPT2, ZNF687, ZNRD2, PDC, EDA, PTPRA, PIP4P2, PTP4A1, PLA1A, CLCN6, CATSPER2, ZFYVE26, CCDC116, WHR1, ARHGEF16, BRWD1, RPL5, GLI1, IFT88, CIB1, KCNK15, DACT1, SELENOK, CD300E, RPS6KA5, TUBB2B, SLC26A5, CDK5RAP3, MCM8, UBC, NELL1, A2M, PKD2L1, AMPH, POFUT1, KLRC2, PPP4C, NUP155, PSMC2, STXBP3, ESYT1, WASF2, ALOX5AP, CST9L, NDUFS4, KLRD1, ARHGAP12, F9, ACVR1C, ENO1, SLC7A7, HOXB13, ZNF20, NTSR2, GYS1, RGSL1, MSRB2, HLA-F, CCNH, GAL3ST3, DNAJA1, FSHB, RECK, HPS1, FEZ1, AKAP8, RNFT1, SEMA7A, RABL2A, DIP2A, SETD3, SPSB3, AIFM1, SMARCB1, CYC1, MRPL21, FUT5, TNKS2, PDHA1, RTRAF, CNDP1, THPO, NNAT, GALNT3, NDUFA10, PCED1A, RAP1A, MMP28, RPL36, TMEM132A, ST18, ZNF559, IFT46, GLG1, H2BC1, ADGRB1, PI4KB, TMEM182, NSA2, OR51E2, SOCS7, CKS2, MYH2, YWHAB, DIP2B, GAR1, PXN, PRND, MAGI3, COX4I1, EEF1G, CACNA1G, HLA-DPB1, FCRL2, FGF6, PNRC2, LMO3, DDX56, RLIM, KCNH5, GPR37L1, ADI1, MAGEC1, CDKL3, GTF2A1, VGLL1, ADPRH, RNASE1, COX5A, HNRNPR, SERPINI2, MT-ND2, AGPAT3, PPP2R2B, DUSP5, SCP2, RGS8, DLK2, CNEP1R1, TCF12, TGFB1, OR6K6, CPSF2, PLAC1, ACSBG1, RPL34, MRPL34, RPAIN, MYH6, RPL10A, EOLA1, SQLE, DPH3, PPP1R3C, ZNF821, PIK3C2A, NDUFA7, SNAI1, BLVRA, SLC30A4, LY6E, RPL7, ERG28, CBLC, HSPA8, DVL2, TXN2, MACF1, NARF, RASGRP4, ATP6V1G2, PSMB10, DTL, DAPP1, GOLGA8A, TRIP13, CAPN2, PRUNE1, GYS2, RRM1, GPR161, PLA2G2F, KCNRG, PXMP2, SNRPD3, ATG10, ACOT7, BCAR3, TRIM4, TP53AIP1, RPL12, METTL2A, FBXW2, ELMO1, HP1BP3, HNRNPM, ZNF10, TTC33, HCK, CST2, LYRM1, DEPDC5, MT1X, SYNJ1, UBXN7, CGA, EWSR1, PSKH2, MBD3L1, TRIM49, SNRPG, YWHAG, HIVEP1, SOX4, CLMP, MACROH2A1, SPRY4, MYT1, HSPA1A, TDRD7, CD48, DDIT3, SMPX, HMGN1, S1PR1, CPLX2, SLC49A4, BSG, RASA2, TRIM65, IFNA7, RPL19, NCOR1, MYOF, ARL11, FSTL5, RTCB, MTFR1, TTR, S100G, ADARB1, FBP2, SF3B4, ADGRD2, ALX3, CALD1, RPS26, TFPT, ITGAM, COX7A2L, ZNF106, ZNF555, SLC9A6, TMEM26, SLC3A2, HEPACAM, COPZ1, MAPK8IP2, UBE2D3, STARD7, CD53, ATP5F1C, HTATSF1, MAPKAPK3, AGTR1, PHF3, MOCS3, SLITRK5, KIRREL1, LPAR6, TPR, COL6A3, CENPL, UPF1, ANKRD16, UFC1, RPL28, PHACTR3, FARP1, LRRC32, CLRN3, STIP1, EPHA6, NFIC, E4F1, FZD10, ANK2, HABP4, DNAJC5B, DNAJC19, TIMP2, MRPS11, TOR1AIP2, SMC3, GABRA1, PRRC1, DCANP1, CLEC14A, RHCG, USP8, CLDN11, CNKSR1, LDLR, ARGLU1, TUSC2, SPIN2A, ADAMTS2, GNAS, NPIPA1, MT-CO1, RGN, CNOT3, KCNK13, RPS20, RPS6KB2, RND2, FBXL4, ARPP21, NSMCE4A, CNTLN, ATXN1, TNNT3, NFATC1, CLDN9, HTN1, OSMR, NADSYN1, SEL1L, STRADA, SSPN, SCYL2, RXFP4, WWOX, DCLRE1C, USPL1, SSH3, OSGIN1, POU4F3, CEBPA, NFKB1, HIPK2, NPY4R, SYT14, SLC16A13, CDK19, MT-ND6, SDC1, HNRNPU, SPATA4, TIPARP, UBE4B, ACSF3, MRPS18C, GNAZ, ATP6V0A4, ADGRE5, RUSC2, GPM6A, SERPINB13, UCP3, DNAAF3, GFM2, MORF4L1, RPL31, RS1, EFNA2, EIF4EBP1, NFATC3, TYR, AP3B2, MAGEB6, LRRN2, PROP1, REPS1, SULT1C2, COL22A1, TRNT1, PACRG, LARS1, ATP6V0C, SPATA21, EIF2S1, OPN1MW, ARHGAP45, TTC38, PARP10, CRNKL1, RAC1, ZNF189, RPS19, MGST2, RBM12, SMARCD2, DOLPP1, S100A4, CRY2, RASSF8, ZNF667, VAMP4, MT1E, CYP2W1, OVGP1, PSMB2, AATF, DYNC2LI1, ITPR1, SHARPIN, RNASET2, STAB1, SERPINB8, RETN, PIP4K2B, DPP8, PCDHB8, TRIM52, RHEB, MCOLN2, GNRHR, BRICD5, NAA20, DCN, SPR, EXOSC6, OGN, LAMC2, FOXO3, HDAC9, IP6K1, RPS18, ATP6V0E1, APOC3, ATP2A2, AKR1E2, YPEL3, RBPJL, RPLP1, ELAPOR1, TMEM53, CAMK2B, GALNT5, FAM32A, RPL13, UBE2V1, SCARA3, DYNC1LI1, PRICKLE2, MORC1, MT-ND4L, VDR, PRDX5, RTN4R, PRH1, FGF18, IL32, SNAP23, CFTR, CD300LB, OTOS, MGAT5B, CLN6, HARS2, DPCD, SERPINF2, WTAP, PCMTD1, PSMD9, ZDHHC1, CYP27B1, NDUFA9, FAM151A, NRXN3, HNRNPDL, CYB5R3, STRAP, MT-CO2, ZNF488, DSPP, AKT1, RABIF, VASP, ZNF562, CALB1, ZNF526, BEX5, GIMAP1, POU6F2, P4HA3, SOD3, EZR, NECAB3, SON, RPL37, UQCRC1, TMEM45A, NEBL, PTAFR, UNG, TRAIP, DDX39B, MYO9A, SDCCAG8, TAS1R1, ALG14, RASSF6, CYP2C9, EPN1, RPL23, LYRM7, NR2C2, THAP4, NRIP1, SLCO1C1, C11orf16, NFAT5, YWHAH, SPINK7, LRIG1, TBL2, DISC1, ECD, DTNA, PRMT1, PHF8, EEF1A1, ATP6V1G3, RBM3, FKBP2, ALDH6A1, C3orf70, SULF2, NPTN, LYSMD2, INHBE, MTIF3, DNAI3, FYTTD1, C1orf56, XRCC3, ICA1, MST1, TEK, RECQL, SNX14, ZNF524, CITED2, PLA2R1, GRB14, RAD9A, SLC39A4, TMEM208, ACAA2, FABP3, MIP, PIK3CB, C9, GRK6, NHLH1, PMP22, PNLIPRP3, ATOH1, ADGRL1
